Paper: PMC9369188
Gene lists read by software from the paper's tables and supplementary files (Rummagene). Names were converted to human gene symbols, whatever the organism studied; row order is not kept.

Column: ijms-23-08597.nxml--Biomarker
Caption: Finally, 19 genes (**Table 2**)  Table presenting data for exosomesExosome 2 (CD248, MT-ATP)KLHDC7BCASP14PRSS1MIR205HGGAS5A2MCFL1ITIH2APOA1AFMFGACDC5LCD5LmiRNA-96miRNA-183miR-93-5pmiR-516a-5pHSP90SDC1MARCKSMARCKSLTJP2CD55TERC
Genes (15): SDC1 CD5L MARCKS CD55 APOA1 AFM CFL1 PRSS1 ITIH2 TJP2 CASP14 KLHDC7B A2M FGA CDC5L
